Paper: PMC9704770 (part 1 of 3)
Gene lists read by software from the paper's tables and supplementary files (Rummagene). Names were converted to human gene symbols, whatever the organism studied; row order is not kept.

Column: NIHMS1821579-supplement-Table_S6.xlsx-Sheet1-Conserved_genes_between_human_and_pig_γδ_T_cells_cluster_5_in_Figure_4A
Caption: pigs. Pig and human γδ T cells were enriched for IKZF2, ID3, and CD44 (**Table S6**)
Genes (98): CD44, PSMB8, OSTF1, LRRFIP1, CTSC, IRF2BP2, MBP, CST7, PARK7, RAC2, SAT1, RASGRP1, TIMP1, PPP1R18, CD48, RNF125, ACSL4, STK17A, ACTB, COX5A, ACTG1, PFN1, STMN3, PSMB10, TNFAIP8, PRKCSH, LGALS3BP, KCNAB2, PRKAR1A, ZYX, PDCD1, INPP5B, NFKB1, FLI1, MX1, CYTH4, AP1S2, DBN1, NHERF1, JAML, LYPLA1, WDR1, KLF2, ST3GAL1, CANX, SH3BGRL3, ACAP1, ALOX5AP, ZNF683, TOX2, PSME2, YWHAB, ST6GAL1, REEP5, UNC119, CYBA, TPM3, ST8SIA4, DUSP6, IKZF2, FLNA, CORO1A, EMP3, ID3, ARPC2, TTC3, ZAP70, SRI, PTPRE, LY9, VIM, SKAP1, CD37, FCGRT, TPI1, CALM1, TPM4, LAT2, REL, CSK, CTSD, RPS6KA1, RAB8B, TGFB1, PTPN6, FMNL1, SRGN, FAM3C, CNN2, PSMB9, CAPNS1, VDAC1, TES, EML4, ARPC1B, MIF, MYL12A, ARID5B

Column: NIHMS1821579-supplement-Table_S3.xlsx-Treg1_vs_Treg2-Unnamed_0
Caption: al., 2008; Lio and Hsieh, 2008; Owen et al., 2019 (Figures 2B and S2A; **Table S3**)
Genes (826): SAMHD1, CYC1, BACH2, FOXO1, ARHGAP15, ISG15, PCNP, PPIB, EXOC5, BPNT1, RBBP7, SEPTIN9, DNAJA2, UFD1, LEPROTL1, KGD4, SMARCE1, TLE5, PSMA7, IL33R, GFUS, RACK1, BCL2A1, CRTAM, TBL3, HNRNPUL1, ARF4, TMSB4X, TUBA4A, RPL15, SAP18, CAPG, MT-ND6, IFRD2, CAPNS1, PBDC1, NIPSNAP3A, NR4A1, PPP1R14B, NET1, NOC3L, CMTM7, CAVIN3, ILF2, ANXA2, PDCD5, DDX39A, MAT2A, RHOH, TAP1, STX8, SCML4, CYTIP, G3BP1, RPS6, CNOT4, RPL5, PPP2R2A, GHITM, RPS18, PSMA5, TCP1, PPID, IL16, PPP5C, CDK2AP1, GATA3, ZNF428, GNAI2, DUSP2, PPP1R18, B2M, SOD2, MOV10, CDV3, UBE2V1, ACAP1, PNRC1, MBNL1, BEX1, FH, MPHOSPH10, HNRNPR, PSMB7, PTMA, SRSF3, LSM8, MRPL9, POLB, COX7A2, ZFP36L2, EIF4G2, RBM5, AGK, UBXN1, SSB, NKTR, CCNY, ARHGAP4, MT-CO1, GMFG, BIN1, CIB1, RTF2, SNX6, IL21R, ICAM2, LARP4, USP8, CBFB, PHB1, CFLAR, NIP7, MANF, PUM3, SNRNP40, CACYBP, ATP6V0E1, IFNAR1, HIGD1A, SH3BGRL3, RAD23A, SASH3, SELENOT, ZCCHC9, SUN2, UTP6, NR4A3, MFAP1, BTF3, TIMM8A, MBIP, MRPL15, TMOD3, RESF1, HCLS1, EEF2, CUEDC2, EBNA1BP2, PTBP3, TOR4A, NEDD8, CCDC59, TM9SF3, LSM7, ARL6IP5, ARHGDIB, H2AZ1, NR4A2, DDX21, MTCH1, ICOS, UQCRFS1, ATP5PB, NONO, NDFIP2, RANBP1, UBE2D3, TP53I11, LYAR, SRGN, PRMT1, NASP, LDHA, EIF2AK2, OLA1, RPL7L1, TRAF4, WASHC3, PTK2B, RFC1, CD69, TMSB10, MPC2, DDX47, DDOST, POMP, DAPL1, SAMSN1, VMP1, GPX4, NFKBIB, FKBP4, PCGF3, RPL36A-HNRNPH2, AP2B1, IPO5, EHMT1, HNRNPA1, GDI2, POLR2H, RABGAP1L, ATP8A1, SIGIRR, NAB2, MAT2B, IFNGR2, TXNIP, GIMAP4, UQCRQ, GSTA4, EIF3M, CAPZA1, CUL3, ARHGAP25, VPS28, HSPB1, PPP1CA, GRSF1, CCT7, FNBP1, UCP2, UBE2M, CFL1, INPP1, NSMCE1, CALR, NDUFB11, CD63, NOP58, REST, REL, AGO1, PFDN6, EIF2S2, QRICH1, SEPTIN6, CTSA, SAT1, CALM1, NUCLEOLIN, GRK2, STK17B, LEF1, NAA15, ABCE1, ESD, METAP2, SRSF6, FASTKD4, CTSC, PRPF40A, UQCR10, CCND2, GCNT2, CHD3, RPAP2, RDX, RGS19, FBL, STX11, PA2G4, EIF3J, IER3IP1, GYG1, SNRPG, RCC2, PSMD1, RBMX, PLP2, RWDD1, TCF7, RPLP0, LNPEP, DOCK11, EVL, CALM3, C21orf91, KLF6, SNRPD1, PFN1, UXT, NUDT15, DHX15, FAM78A, PLSCR3, ATP5MG, RRS1, FTL, RNPEPL1, HSD17B10, MRPL50, ERAP2, GTF2E2, HMGB2, RPS12, ST8SIA4, H3-3A, HSP90AB1, TUBB, CSTB, PRDX4, CTSD, SSRP1, TSC22D3, CYCS, ATF4, ABLIM1, SNRPC, PRKCSH, PDIA3, NDUFB5, CCNI, LY96, CAPN1, PKN1, SNRPB, EXOSC5, STAT5A, ALYREF, PML, CST7, CCT5, PITPNA, CDK17, EML4, CD4, NDFIP1, MDH2, IFITM3, NAA50, UBE2J2, DTX3, ACADVL, HSPA9, LRRC47, RPN2, MBD2, PPP2R5C, CAPRIN1, SMARCB1, RING1, PTGES3, DYNLT1, CARHSP1, NSD3, MED1, ETS1, ITK, PARP14, ATP1A1, WDR18, FOXP3, PIP4K2A, TLN1, IRF2, POLR3D, LSM3, RCSD1, CD28, ELK4, RPS4X, NPM1, S100A4, KLF13, CD47, FCGRT, CDK4, COPS8, KCNA3, IMMP2L, GPI, CBLB, UBE2E3, SNX3, MRPS2, MRPL52, IQGAP1, LSP1, EEF1G, CCND3, DRG2, FBXW7, RGS1, REEP5, WDR43, RGS10, PHF5A, PSMD14, FUS, COX20, VPS35, LRP10, MAK16, RECQL, BRIX1, PSMD6, RELB, PCM1, PSMC2, WBP4, STMN1, S100A10, EIF1AX, PRDX6, CDKN1B, RAP1A, RBIS, HDAC2, CRK, ERH, NDUFS4, POLR1C, SAMD9, KIF2A, DDX18, IL6ST, ZNF644, DHX29, SF3A3, TP53INP1, GAR1, TPM3, ARL6IP1, EIF1B, RRP9, FARSA, IKZF4, SQSTM1, TSPO, CTSW, PGK1, HNRNPH1, GPSM3, MGMT, CCDC107, RARS1, NDUFAF4, ITGA4, RAC2, WDR12, MYL4, HNRNPM, ACOT13, TPI1, MAMDC4, CRYL1, PPA1, STXBP2, C12orf57, MACROH2A1, PTPRCAP, IL2RA, HES6, TMEM59, MYB, RCAN3, TNFAIP3, CLTB, SLC25A3, ZCCHC17, PRRC2C, DHX9, CCDC93, PSIP1, XRN2, RPL24, HNRNPA2B1, EMP3, LXN, VARS1, TOP1, RPS27, ERBIN, OSTF1, RSL24D1, BIRC3, CCNB1IP1, RRP1, SCG5, PTBP1, BZW1, PIK3IP1, MRPL34, SKP1, ARPC1B, MT-ND5, SNRPF, P2RY10, SEC61B, AAK1, MX1, SURF2, TOP2B, ATP5MC2, ARHGAP45, TSPAN5, HMGN3, SF3B1, CCT4, PSMA4, PIK3R1, DRAP1, H2AC20, RPS2, ST13, NCOA7, EIF4G3, CD37, DENR, HYPK, CHD1, SIRT7, H2AZ2, RPL4, ITGB1, SIT1, LENG8, CREM, MALT1, PDK1, HNRNPA3, TRIM22, CDC37, EPSTI1, AOPEP, HSPA8, PSMA1, DNAJB6, TNFRSF9, CAMK2D, ATP5MC3, CXCR4, RSRP1, SLC25A6, HNRNPDL, SPNS1, PTOV1, DNMT3A, SBDS, PSMB8, RASAL2, MYCBP2, MGAT4A, ETF1, MAPRE2, RASGRP1, IER5, IMP3, LYPLA1, SERPINI1, PRDX1, RPL21, RUVBL1, ZYX, ID3, RBM39, MRTO4, CMAS, UBE2NL, SOD1, AK6, S100A11, EPB41, TIMM8B, EVI2B, PTPN6, TNRC6A, SGK1, HAT1, BICDL1, TMEM156, YBX1, KLF2, TMEM9, SATB1, TSPAN31, DYNLL2, ADH5, PSMB2, MRPL11, SEC61G, HSPD1, UBE2L6, GPR183, BZW2, GPBP1, CCAR1, NUFIP2, IARS2, SFPQ, ACTG1, SEPTIN11, RPL3, NFKB1, SCAND1, MGAT2, SZRD1, DYNLL1, SH3KBP1, YIPF3, ATP2A2, TSN, EEF1B2, IL6R, PAK1IP1, HERPUD1, RPS17, HNRNPD, KRT10, UBE2S, ATF7IP, UQCC3, POR, TUFM, THOC1, CRLS1, SPOCK2, CDK2AP2, MTA2, IFI6, SIPA1, NOLC1, NFKB2, VPS37B, STAT5B, MAP3K1, CTSS, CD22, LARP1, LAPTM4A, C14orf119, HSPH1, MIMS2, BUB3, NOL7, EIF4E, C11orf98, TNFRSF1B, SHISA5, CGAS, CD40LG, HNRNPA0, VTI1B, B3GNT2, FNBP4, NIN, ACSF2, CTNNB1, DHX30, NHERF1, EXOSC4, UNC119, HELZ, UBE2D4, TCOF1, MT-CO3, SUPT20H, DNAJC8, CD8A, NPM3, BTF3L4, NOP56, LAMTOR4, NARS1, RAB8B, ZNF512B, CRLF3, MRPL47, AEBP2, RPS11, AHSA1, VDAC2, TMEM9B, PSMB9, SH2D1A, TLK1, EIF4B, INO80, SRSF7, IKZF3, PSMA6, LAPTM5, ZPR1, MYC, SERBP1, PVRIG, TIPRL, ITM2C, EIF3D, MDH1, ARAP2, XCL1, PPAN, NFKBIA, SRP19, ATP5PF, CCR7, ESF1, PTPN18, EMG1, RTCB, CCT8, MEX3C, RAE1, SLC25A36, HARS1, FGD3, CLINT1, ILF3, MRPS7, RPS27L, CAMLG, TNNI2, GPATCH4, MAGOH, RPL27, ZNF207, WAS, ATP5F1C, NME1, RBM17, HSPA5, GPBP1L1, SLC75A1, EXOSC9, STK38, ARID4A, FAM120A, SYNCRIP, KDM6B, C11orf58, IL7R, SNRPN, NUTF2, ANXA6, TXNDC17, ATP5F1A, TRMT112, PRDX2, NSA2, AIMP2, SEC61A1, LAMP1, TOMM20, CARM1, C1QBP, DKC1, IRF1, MRPL35, CCR4, TBC1D10C, NIFK, PER1, PDAP1, BEX3, DRG1, RPL23A, NUDC, OGT, RAB18, PTPRC, BYSL, EIF4E2, ZC3H14, PPP2R5A, RPS3A, MFNG, HDAC7, CD44, TMEM123, DYNLT3, PFDN2, LRRFIP1, ARPC5L, RSL1D1, COX6A1, IMP4, GPX1, FLOT1, HSPE1, FUNDC1, HNRNPL, SNU13, CBX5, SUGT1, GLRX3, EIF4A1, EIF5B, AKR1A1, PSMD8, STOML2, ZMIZ1, EIF4A3, MIF, CYTH1, TAF9, TEX10, SRSF5, MRPL19, LCP1, LYRM1, VIM, RPL17-C18orf32, HSPA14, FYB1, SELENOH, SMC4, STK4, RPF2, YPEL3, CD2, SMARCA5, DOHH, RPSA, ARF6, REXO2, JPT1, ITM2B, XRN1, RNPEP, CCT3, JARID2, PNISR, HMOX2, SLC39A10, TNIP1, SRM, AKIRIN1, MAGOHB, SNRPE, TIAM1, LCP2, EIF3I, CDC5L, PDCD4

Column: NIHMS1821579-supplement-Table_S3.xlsx-cytotoxic_CD8_T_vs_CD8SP-Unnamed_0
Caption: al., 2008; Lio and Hsieh, 2008; Owen et al., 2019 (Figures 2B and S2A; **Table S3**)
Genes (616): ERP44, TGFBR2, PTPN22, DDIT4, IKZF2, RPS5, DNAJC7, RPL3, PCGF3, NDUFS3, SMARCA2, HSPA6, AASDH, CLTA, EIF3E, ARPC2, PDE4D, S100A11, MRPS10, ESF1, TRAT1, LAPTM5, MAP4K4, CAST, LEF1, CD63, EMC10, RHOH, RPL5, CMC1, PPP1R18, AIP, CD69, SOD1, PPP2R5C, SMIM19, ANGEL2, LRP10, ARRB2, ZBTB22, PKN1, AKAP17A, TMCO1, STK17B, OSTC, SQSTM1, BEX3, FKBP5, DOCK10, RPL6, COMT, DERL1, ACTR3, MAP4K1, SELENOH, SAMHD1, CTRC, CDK2AP2, DYNLT3, ILK, IRF1, RPSA, HYI, TIA1, CAPZA1, TCHP, LRRC47, ECHDC1, NDFIP1, TM2D1, RPL37, GFI1, PIK3R1, RPL24, UBC, CCR5, KLF2, KLK7, UQCRC2, CYTIP, ARL6IP5, TNIP1, CCR9, SELENOT, MRPL43, TMEM134, ARPC4, SMIM15, ADRM1, GPR183, CAPZB, RPL34, CIB1, VPS35L, MIF, CUEDC2, ADD3, SMC4, CUL3, PTPRE, CXCR6, HSPA5, GPR171, ATP6V0B, FNBP1, ANKRD13A, PRKACB, ARHGAP9, TAP1, TNFRSF1B, SERPINI1, ZDHHC20, NUDT15, RPS6, ISG15, PTBP1, RPL26, BCAS4, ARB2A, SAP18, SMC6, PRXL2A, GSN, TGFB1, ABLIM1, CD37, TRIM22, ACTB, MBD2, CD53, PET100, ACTN1, RPL27, MAPRE1, ENSA, EIF2AK2, SNRPN, NDFIP2, PTGES3, RBM42, CD164, RPL23, EOMES, ITGB2, SNF8, MAPRE2, UBL5, SELL, CNP, MAT2A, SP110, UBE2S, TASOR, MGST1, RCAN3, RPS15, TNFAIP3, PPIB, TXNIP, STAT1, AGPAT5, NUB1, TLE4, SPTAN1, PVRIG, SUPT4H1, EPS15, HMGB2, TMED7, ATP6V0E1, GAPDH, EVL, SNRNP70, UBD, BCAP29, RAC2, RHEB, ASPSCR1, SH3BGRL3, ATP5F1A, CAPRIN1, ARL14EP, S100A10, IDH2, PHF11, TRIM38, NSD1, MXD4, COX5B, ZRANB2, ATP8A1, RGS1, CD8A, ZNF277, CYBC1, PTMA, HSPA8, RPL7, RPL13, GPX1, POP7, SERPINB9, CD6, RFC1, CMAS, EEF2, RPS4X, PDCD10, GPBP1L1, OSTF1, GZMK, MNDA, EEIG1, AKIRIN2, RSF1, SRI, CCL4, PDIA6, LSP1, SLC25A3, EIF4B, LRRFIP1, SELENOF, RER1, TBC1D9B, RNF19A, CAPNS1, CTSA, PTBP3, GATA3, STING1, PTOV1, PDIA3, ELK3, DNAJB1, FAABTP, VPS4B, CRLF3, SESN3, MDM4, FBL, LSM8, LAMTOR4, RPL4, SH2D1A, RPS3A, GPR174, CD47, GTF2I, CDC42SE1, ARHGDIB, SNRNP25, RPL29, ACTN4, PIGC, HSP90AA1, PRMT1, CSNK1G2, M6PR, SNRPE, PHF6, MTF2, ITGAL, TPT1, GLIPR2, CST7, CCR4, SLC25A36, HMGA1, AOPEP, CXCR3, SGCA, TXNDC17, CBLB, PTPRCAP, MBP, TCF7, PCBP2, RFXANK, CALM3, SRGN, AP2B1, LYST, CENPC, LSM4, RCHY1, B2M, MED21, SSBP4, ETFA, ACTR2, SCML4, GPX4, C14orf119, HSBP1, PPP1R14B, TUBA1B, ZFP36L2, CCR7, XTBD1, KLF6, PMAIP1, TMEM258, TMC6, AKR1A1, CHD3, PA2G4, CD244, VMP1, RBM5, CD247, STK17A, GLS, EZR, MDH1, HDAC2, MYOM1, UBE2D2, ITGB7, SLC5A10, RGS10, FBXO25, SLC75A1, CD44, PRDX1, HK1, MTSS1, SUGT1, SMDT1, TMEM208, PRDX3, MAMDC4, LUC7L3, DNMT3A, PSMB1, FRG1, LIMD2, RNPEPL1, CDC5L, MAZ, PFKP, TMED10, MT-CYB, ERBB3, H2AZ1, ATP2A3, NSD3, RECQL, SAT1, TIAM1, EIF1AX, ERMARD, UBE2B, GIMAP4, RPL15, BZW1, AAK1, SEPTIN6, PGRMC1, FRMD4B, TLN1, ZMIZ1, FYB1, TMEM129, NHERF1, CCPG1, EEF1B2, ID3, HIGD2A, MT-ND5, LY96, CDCA7L, EGR1, CIAO2B, LBR, TAF1D, ADH5, PDK1, BCCIP, DEK, NAT9, LAG3, RPS8, REL, ITGB1, SEMA4A, HSPE1, TMSB10, TRAPPC2L, PTPN18, VPS28, ARHGEF39, MIER1, CCL5, RPL22, GPCPD1, LDHA, HINT1, SAMD9, SSB, RPS3, TLE5, PRF1, ARPC5, MAPK1, HSPB1, ZNF428, RBM26, PLGRKT, EPHB6, KLRK1, SUCLG2, DDX46, ESCO1, GSTA4, SHISA5, CAPN1, RPL36A-HNRNPH2, RPS25, RDX, DGKZ, TGIF2-RAB5IF, IL16, TAF10, SSBP3, NPM1, ARF6, CLDND1, DIAPH1, CYTH1, CD8B, RPL11, SPNS1, RPS13, SRPK2, ANXA2, FUNDC2, ENDOV, PNISR, RPL21, POLR2I, ZMYND8, TMEM147, RASAL3, SMPD1, SYTL3, CXCR4, RPLP0, TWF2, EEF1A1, RPS12, RETREG1, RGS19, H3-3B, CPD, HNRNPU, LEPROTL1, EEF1G, AHI1, IRF2, SEC62, SUPT20H, CMTM7, RPS15A, HERPUD1, WSB1, NUP98, CFLAR, TMEM106C, RNF149, NME2, LMAN2, NUP50, EMB, SNRK, CD81, UCHL5, IFI6, RPS27L, IFNAR1, EDEM1, RACK1, MICOS13, FOXN3, BIN1, ZNF106, PTPN1, UCP2, PARP8, RASGRP2, UQCR10, LASP1, FAM32A, HDAC7, ATP5ME, SND1, SAFB, RPL18, RPS11, SNRPF, PML, SERF2, STPG4, CWC25, TUBA4A, AP5Z1, PACS1, COX20, NUCKS1, LSM2, JARID2, SPCS3, ARHGDIA, DDX3X, CDC14A, IFITM3, MACF1, NKG7, ARPC1B, NAP1L1, RAP1A, BCAP31, TSC22D3, CDK9, CHD6, MAP2K2, SEC11C, EHD1, DRAP1, MOV10, SLC10A3, PPP1CA, SMAP1, TNFAIP8, RPS2, SPTBN1, TTC3, UBXN11, PRDX4, BTF3, IMP3, RPL17-C18orf32, ARPC5L, SELENOW, MYCBP2, JAML, LAX1, PSME2, PSMB9, TMEM9B, SETX, SSR1, GOT2, CIRSR, HSP90AB1, TMEM9, NDUFB7, IGFBP2, KRTCAP2, SDHD, ITM2C, XCL1, RPUSD1, TBC1D20, KARS1, ELK4, SATB1, RALGPS2, APBB1IP, MYL12A, HMGN4, FUNDC1, DYNLT1, STK39, GRK2, TSPO, ANXA6, UBE2M, RPN2, EIF4A1, ITM2B, UBE2V1, SERPINB1, FOXP1, PCED1B, GRB2, UNC119, RGCC, HNRNPA1, MAP2K3, CCND3, RPS18, NOP58, BPTF, NFKBIA, PARP14, TOR1AIP1, DAPL1, CYBA, HMGN3, FAM53B, PPP3CA, THEMIS, CISD2, ARAP2, IMMP2L, PDE3B, ARL6IP1, SSR3, SBK1, TOP2B, PSMB8, PLP2, SLC25A6, C11orf58, BUD31

Column: NIHMS1821579-supplement-Table_S3.xlsx-CD8αα_vs_CD8SP-Unnamed_0
Caption: al., 2008; Lio and Hsieh, 2008; Owen et al., 2019 (Figures 2B and S2A; **Table S3**)
Genes (580): ARPC1B, PMAIP1, ADISSP, RGS1, ILF3, CHCHD10, SRSF4, CUEDC2, GLIPR1, YBX1, SUMO1, ELAVL1, NIBAN1, SGCA, SPNS1, TMC6, DDX5, SRGN, TSPO, CDCA7L, TLE5, USP3, REST, MPHOSPH8, UBC, KIF21B, NOP58, PTPN12, CBLB, SMC6, CETN2, TOP1, ST6GALNAC4, RTF2, SLC25A3, FKBP5, RASAL2, EEIG1, RNPS1, TUBA1B, RBMX, DDX46, EIF3I, HDAC7, FRG1, SYNCRIP, SEC61B, TESC, SAMD9, RWDD1, SERPINF1, EPHB6, PFKP, CCDC12, CCDC186, ZNF644, PFDN1, SH3KBP1, TSR3, HNRNPA1, KLHL28, CD5, TIAM1, ZNRF2, TASOR, NTAN1, TOP2B, HNRNPD, ITSN2, ZFP36L2, C21orf91, OXA1L, MATK, SOCS1, YBX3, NKG7, CCT3, CALM3, CAPN1, JPT1, UBE2Q1, RCN2, PPP2R5C, SH2D1A, ACTN4, TMED4, FLNA, PA2G4, ASPSCR1, CBL, MBP, ENDOV, RTRAF, TP53INP1, SASH3, HMGN3, PSMA3, ZFC3H1, SKIL, SEMA4D, SETX, CYC1, ANKRD12, MED21, ZMYND8, YWHAZ, ASH1L, WSB1, CLDND1, PTOV1, DPM2, SETD2, CCNG1, PACSIN2, PRPF40A, SPCS2, SPCS3, SORT1, SSBP4, IKZF3, TRAT1, SIT1, CAPG, RBM17, GLRX3, ARL4C, USP8, ABLIM1, CD48, ZNF292, PTPN6, CREG1, TUBB, CSNK1G2, SEPTIN6, XTBD1, DIS3L2, LCP2, LRP10, FKBP3, RBBP7, MAP2K2, SBK1, KLF2, PIK3R1, CHD3, TRAPPC5, FUS, ZBTB25, CIB1, PABPN1, MAT2A, CCR7, TJP1, UBAC2, PAIP2, MTDH, NOP10, COX7C, PPP3CA, ATP5MC3, SESN3, KIN, UBE2NL, UCP2, SLC11A2, MTSS1, FNBP1, SRPK2, LCK, CFL1, STAG1, MT-ATP8, RAP1B, SELENOW, SEPTIN1, ARL6IP5, SIGIRR, ZAP70, U2SURP, PVRIG, CARHSP1, PTPN18, ATRX, ITM2C, ZNF207, CYTIP, APMAP, SEC11C, FAM204A, SMC3, GPI, CD79A, CD3E, GAPDH, ATF4, SNRPN, AKAP9, SLC5A10, MAPRE2, TAP1, PSMD13, SAFB2, ARID1A, CGAS, HDGF, BCAT2, BUD31, ATP6V1F, PHF20L1, MT-ND2, IRF2BP2, AOPEP, RNF19A, KIF2A, FAM53B, CXCR3, SF3A3, EEF2, UBE2D2, STK26, NDUFB9, HNRNPU, RGS19, FSCN1, LITAF, HNRNPH1, NME2, RSF1, PDE4D, RGS10, ANXA6, OSTF1, PTMA, PSMA6, SNRNP25, LBR, MYOM1, IRF1, CYTH1, DIAPH1, TIAL1, THEMIS, IFNAR1, DOCK8, CD96, LANCL2, ETS1, IGFBP2, CD3D, RFC2, PYGM, MIF, DAPL1, GHSR, STK39, ZNF143, BLK, AFF1, PRKCQ, HYI, SLC25A6, PSAP, SFPQ, RGS3, ZBTB11, BZW1, RALY, ARHGAP30, DDX17, ARID4A, CRK, AASDH, IFI6, LAT2, ACIN1, B2M, POLR2I, TRNT1, DDIT4, TRAF3IP3, RDX, CD2, TMEM9, EEF1D, SAT1, UBE2S, NUDT15, CCL5, SLTM, RBM14, KPNB1, QRICH1, SMPD1, TCF7, SRSF11, TBC1D20, MORF4L1, ARPC5L, PLEKHA1, PDK1, UNC119, MAPK1, PTPRCAP, MAP4K4, GATA3, BIN1, CYBA, PLVAP, ARPC5, HLA-DRA, PLP2, GSE1, SFMBT2, AP1AR, ILK, TMEM154, VPS28, CPEB4, SNRPF, CORO1A, LAX1, IKZF2, RALBP1, SPTBN1, PSIP1, PARP14, GCNT2, PDE3B, SFT2D1, ASAP1, PRMT1, FCER1G, ZNF428, HSP90AA1, ERH, EHBP1L1, BCLAF1, GYG1, GCHFR, NFATC3, TCHP, NDUFC2, N4BP1, POLE4, UBE2H, EEF1B2, AHI1, ACTR3, YWHAB, HSPB1, HP1BP3, DUSP2, CTSW, MAMDC4, GZMH, ATP8A1, PBRM1, SLAMF6, COX4I1, PRPF8, TERF2IP, SF3B2, FYB1, CD63, TFDP2, MIER1, AGPAT5, STXBP2, WDR74, PSMB1, MRPS26, PCGF3, SCG5, MGST1, ZBTB22, GTF2I, ARGLU1, HSPA5, SRI, SAMHD1, NDUFS5, RCC2, CCR9, ACTG1, CD37, MDFIC, IMMP2L, EVL, HNRNPA0, RINL, CD53, CINP, SLC75A1, PRDX1, STK38, HNRNPDL, ERMARD, GSN, NAXD, ATP6V0E1, DGKA, GIMAP4, CCND2, CYCS, ARFGAP3, H3-3A, ATF7IP, FLI1, ACTN1, CD8B, ITM2B, SOD1, PTPN1, ITGB1, TMSB10, SMC4, TMEM50A, JARID2, YPEL3, SMCHD1, IVNS1ABP, EZR, TRIM28, PLCG2, ZNF24, HMGA1, GMFG, CAP1, NCALD, TSC22D4, BEX3, PRXL2A, NLRC5, FUNDC2, MED13L, LSM7, CSDE1, PDCD4, ZNHIT1, WDR83OS, LEF1, PFN1, TAX1BP1, G3BP1, TMEM9B, ADGRE5, IL16, SELL, SPOCK2, MNDA, SNRK, AP2M1, RHOB, TMEM238, CXXC5, DNMT3A, EDF1, KLRK1, RCAN3, LPXN, IKZF1, AMD1, TGIF1, MT-ND5, MALT1, S100A10, KLK7, RBIS, CNN2, CAPNS1, HVCN1, CAMK2D, UBXN11, DYNLT3, NUDC, BABAM2, CALM1, VBP1, CAPZA1, R3HDM1, SF3B1, TIA1, CHRAC1, NUFIP2, NAP1L1, DENR, SH3BGRL3, GNA13, CHST11, COMMD4, AKAP17A, PTPRE, ZNF683, RALGPS2, FUBP1, PRRC2C, TNRC6A, GPR174, SEPTIN11, PSMD8, RPL4, NT5C2, CCDC69, IL27RA, KMT2C, LENG8, ESCO1, PNISR, TNRC6B, ID3, KLF6, NSD1, DERL2, MBIP, ARHGAP15, ZC3H15, RHOA, RBM25, COXFA4L3, STOML2, SYTL3, SNRNP70, CST7, XCL1, CIRSR, EMC3, HES6, LAPTM5, CD247, CCDC9, SRSF3, ADD3, ARAP2, KRTCAP2, THOC7, RABGAP1L, EIF4A1, SATB1, RASA1, RHOH, WBP1L, PTPN4, SLC25A4, HSPA6, HSPE1, RACK1, GOLGB1, ILF2, RIN3, PRKACB, SHISA5, CMTM7, LUC7L3, PIK3IP1, RASAL3, IFIT1, NIPBL, DYRK2, DDX24, SKIC8, STK17A, EMP3, CUL3, LAMTOR5, RPL17-C18orf32, EP300, NUCKS1, PPP4R2, TUT4, DOCK10, GSTA4, MGAT4A, ARL6IP1, PRDX4, NUDT21, CHMP4B, RETREG1, TOMM7, LRRFIP1

Column: NIHMS1821579-supplement-Table_S3.xlsx-CD2_vs_CD2--Unnamed_0
Caption: al., 2008; Lio and Hsieh, 2008; Owen et al., 2019 (Figures 2B and S2A; **Table S3**)
Genes (512): PSIP1, ORAI3, CENPS, CDC42EP3, SIT1, ACAP1, HSPD1, ARPP21, CD81, MDH2, BARD1, LAX1, SRGN, NCAPG2, ATP5MK, CD44, CKS2, UBE2B, TRAT1, RSL1D1, SNU13, NCOA7, MYBL2, PARP1, INPP5B, BNIP3, LSM6, SAMM50, ORC6, MXD4, AKR1A1, RAC2, FLAD1, PKIG, CCDC186, CAMK4, SEPTIN11, HIF1A, CD84, GSPT1, SMC6, TNFAIP8, EMB, TPT1, RHOH, PNRC1, RNF19A, RRM1, DNAJC5, YPEL5, SSB, VIM, BNIP3L, CXCR4, FCHSD2, FLI1, POLD3, BLK, SRSF7, SNRPF, CD3D, FKBP4, BANF1, GNPDA2, PPID, WBP1, PARK7, UNG, HMGA1, SRSF4, SMC2, NCK1, HNRNPM, ALYREF, MLLT6, ILF2, POLR1F, DTYMK, ZAP70, THUMPD1, PHB1, TUBA4A, CENPF, DIAPH2, ITGAL, TIAM1, TBC1D10C, RFTN1, TRMT112, PRIM2, GPR174, CCT3, FBL, CDKN3, UNC119, SLC4A4, EXOSC4, MBP, HINT1, BZW2, LAPTM5, DUT, HAT1, MDK, SAP18, DDX21, YEATS4, PACSIN2, IDI1, FAM171B, PAG1, GPN3, QRICH1, WBP2, LIG1, EIF1AX, DDX1, C6orf62, HNRNPA3, PPP1CC, MAD2L1, TADA3, INPP5D, NUF2, ALOX5AP, ZNF462, TALDO1, PRKCB, EIF3I, FABP6, EZH2, HDGF, TENT5A, DIAPH1, PFDN6, CDCA7, CACYBP, NANS, NME1, ATP5MC1, ATP6V0B, RPA3, EXOSC5, SIVA1, ZNF609, PDCD5, HBS1L, HYI, TXNIP, TOPBP1, HMGB2, PPP1R18, TFDP2, NAP1L1, ATP6V1E1, POLR3K, PRXL2A, PSMB9, SLC45A3, SRI, CCND3, PSMA1, RPS17, LYAR, PMAIP1, CAPG, TUBB4B, RGS2, DKC1, IKZF3, SRM, KIF22, FCGRT, MCM6, PTGES3, ZNF277, SOD1, ATF4, TUBB, DYRK1B, MRTO4, RFC3, PLCL1, LPAR3, HNRNPD, MCM7, R3HDM4, CAPN1, FHIP2A, MCM5, CCNI, HSP90AA1, MRPL27, CDC45, TUBA1B, B2M, CDK2AP1, PPP1R9B, PSMA6, LSM3, SMARCB1, MND1, SPNS1, DNAJC9, CNBP, ITM2B, PIK3AP1, NOP58, SARAF, USP24, GPR155, TCF7, NIP7, NUDT21, COX5B, SFPQ, NIFK, SMPD2, CPOX, H2AZ1, MTSS1, SNRPB, PDAP1, JAML, MYADM, MYL12A, EIF3H, NUCLEOLIN, MBNL3, CBX5, COMMD1, TIMM50, PSTPIP1, TMEM123, HSP90AB1, SPC24, CCNL1, EZR, HK1, DDIT4, TP53INP1, TRAF3IP3, CTSW, NDFIP1, BIRC5, YBX1, TK1, GATA3, KPNA2, ANXA2, GPSM3, SMIM14, NCAPG, HELLS, TFRC, SYTL3, SAT1, SGO1, SOX13, CLSPN, MT-ND1, SAMSN1, UROS, NBR1, TIMM8A, NME2, GMFG, HNRNPA2B1, SLC25A24, HPRT1, SNRPA, ATP5MG, MYC, MRPL20, RPS18, TEX30, DNMT3A, HES1, LPL, ALDH2, YBX3, FABP3, SKAP1, ATAD2, PSMA5, PBK, VRK1, HNRNPU, POLD1, RFC4, ARL6IP1, CDK2, TOX, MCM4, PAK1IP1, KLHL24, HERPUD1, CD3E, RASA2, DHX15, THOC7, MCM2, AHI1, LRRC8C, RPS6, TOP2A, EIF4A1, ABHD11, CDC50A, MTHFD1, CENPE, NASP, RPL7L1, C12orf57, ATP5MC3, ABLIM1, SDCBP, H2AC20, DUSP2, NOP56, SNRPA1, PVRIG, GRB2, HSPA6, MNDA, ARHGEF2, DDX39A, CAPZB, KIF21B, ATP8A1, LY9, ANGEL2, PPA1, RAG2, BUB3, RGCC, SNRPD1, CCDC34, TLE4, ILF3, CALR, RPL3, ARL4A, EIF4A3, RAD23A, CLTB, DYNLL1, GAPDH, TOMM40, ATP6V0E1, PAICS, MAGOHB, SERBP1, HSPE1, STK17A, CDC20, DNMT1, SMS, KPNB1, TRERF1, GMNN, ARL6IP5, MRPL11, PA2G4, NLRP3, GSN, TPM4, SOD2, POLR2F, ATAD5, RBL2, RCSD1, DOCK11, USP1, ARHGDIB, RGL2, RFC1, SNRPG, FSAF1, ETS2, ITGB7, PCNA, CCDC59, ATP5ME, BEX1, LAT2, FRYL, IMMP2L, NUDT5, CD2, DYNLT3, HSPA9, CCT4, WFDC2, STMN1, EMP3, FHL2, KAT6B, PSMA7, SNRPN, CENPU, IGFBP2, ERBIN, HSPA8, SRSF3, FUS, CD79A, SYNCRIP, PTBP1, RAB27B, NPM3, RPA2, SLC20A1, LZTS1, SCG5, CD53, FADS3, OGT, RNASEH2B, GINS1, PTPRCAP, PRDX1, EDEM1, BAG2, PNISR, SMC4, ATP2B4, POLR2E, PLEKHF2, PTMA, ACAT1, ID3, KNOP1, SELENOH, LRRFIP1, PSMB8, PSMD1, SCP2, H1-3, GUK1, USP3, TKT, RAB22A, SERINC3, TFDP1, CHAF1A, MSH2, ELOVL3, ASF1B, NUCKS1, AHR, CD37, MT-ND6, MGST1, YWHAQ, RHEX, RCC2, CDK4, RNF125, ACOT13, NUTF2, LCK, RPS2, PTGER4, ERH, CEBPB, EBNA1BP2, CIP2A, NUDC, SSR2, TMEM129, MEF2A, MCM3, RANBP1, UHRF1, SPIN1, PTPMT1, PTPRC, GLIPR1, ST3GAL6, SPC25, RUVBL1, TMSB4X, PTCRA, SHMT1, C1QBP, WDR1, ETV5, PHGDH, GAR1, LAMP1, PCLAF, NOLC1, SMC1A, BYSL, LYST, REL, DEK, NPM1, APP, RBBP8, TPX2, HMGN2, MDH1, FKBP5, RPS27L, IL33R, EEIG1, IKZF2, ZMYND8, LMNB1, COX5A

Column: NIHMS1821579-supplement-Table_S8.xlsx-CD8aa_conserved_genes-Conserved_genes_between_human_and_pig_ZNF683_CD8αα_T_cells_cluster_13_in_Figure_4A
Caption: partly because of their common expression of γδ-TCR genes, NKG7, KLRB1, CXCR3, and CXCR6 (**Table S8**)
Genes (213): RNH1, ARHGAP9, CXCR6, SAMD9, GPR171, PTPRE, GIMAP4, TPM4, RAP1B, LAT2, KLRB1, SLF1, RPS3, PARP14, PSME1, XPC, TGFB1, PRF1, IL7R, CFLAR, CAPG, GLIPR2, CLIP1, PSTPIP1, DDX60, GSTK1, FOS, REL, S100A4, ITGB7, ARHGAP25, FYN, RPS6KA1, TAP1, MSN, PREX1, HERC5, CTSW, TPST2, AP2A2, RGS19, CALHM2, CAST, TNFSF12, FGR, SNX10, PSME2, LITAF, FBXL15, TXK, GZMK, ADGRE5, ACOT9, CXXC5, EHD1, BTG1, SPRY2, ID2, ACTN4, SLC75A1, JAK1, RORA, NKG7, MATK, PTPN4, PPP1R18, CISD3, CD244, EOMES, RGS3, DCXR, IRF1, VIM, ARPC5L, PRDX4, JAML, GLIPR1, IFITM3, RABGAP1L, CLDND1, B2M, S100A11, PSMB9, S100A10, CD63, PSMB8, DUSP22, GBP2, SAMHD1, OSTF1, RPS6KA3, KLF2, SLC44A2, CTSC, SKAP2, CSNK1G2, IRF2BP2, PTPN22, ITGB2, RUNX3, MT-ND4L, VASP, MT-ND4, SUN2, ITGB1, EIF2AK2, ILK, TMEM223, SEMA4D, P4HB, STK17B, PDIA3, ARHGAP4, HMOX2, STAT4, ZYX, DENND2D, SLC4A7, EPSTI1, TRIM22, TNIP1, PLSCR1, CDK2AP2, ZBTB38, ITGA1, APMAP, DUSP1, PIK3IP1, KDM2A, CDC42SE1, PIK3R1, CYBA, CAP1, BIN1, CRTAM, TLN1, STAT1, NLRC5, TNFRSF1B, SH2D2A, SRI, SPHK2, ARL6IP5, TGFBR2, IFIT1, TRPV2, KLF6, ANXA6, INPP5D, CD53, MT-ND3, ISG15, KRTCAP2, CLEC2B, MIF, LY9, MRPS26, CYTH4, CD48, CIB1, CD96, DHRS1, ATP8A1, TSPO, RNF125, BCAP31, SHISA5, FCER1G, NFATC2, CD44, USP18, RPL35, ZFP36L2, XCL1, VMP1, ZBTB25, CBLB, RPS25, CCDC85B, STARD7, ALOX5AP, TSC22D3, CYTIP, UBE2L6, SRGN, LIMD2, SCML4, C1orf21, RGS1, SAT1, PTPN6, TMEM9B, TBC1D10C, ARPC1B, FGD3, RASSF1, CXCR3, CST7, IL10RA, INPP5B, CRTC3, SH3BGRL3, ZNF683, UBAC2, FLNA, RAB3GAP1, SPINT2, PTPN18, TYROBP, IFI44L, S100A6, GZMH, CMC1

Column: NIHMS1821579-supplement-Table_S8.xlsx-divergent_genes-Unnamed_0
Caption: partly because of their common expression of γδ-TCR genes, NKG7, KLRB1, CXCR3, and CXCR6 (**Table S8**)
Genes (251): FUNDC1, AAK1, CTSS, DIAPH1, ERAP2, SLF1, CAPNS1, CD37, MT-ND5, IKZF2, CORO1A, HSPA9, HADH, PIK3AP1, ZBTB22, CCDC69, S1PR4, PRKCQ, EMP3, MDFIC, RASA1, RASAL3, ACP5, G6PD, TPST2, PDE3B, DYNLT3, PDCD4, IL7R, RDX, GZMA, CAST, ADGRE5, ITGAL, CCDC9, IVNS1ABP, CCDC50, RHOB, CD27, RASAL2, MMD, TOMM7, SDF2, AFF1, BST2, SLC25A4, PPP3CA, EEF1D, SRI, TUBA4A, FSCN1, RBL2, TMC6, EHBP1L1, EEIG1, GPX1, REEP5, SAMD3, NME2, MYO1F, SURF4, SAMSN1, PDIA3, MYL12A, SLAMF6, LSM8, PVRIG, TMC8, ANKRD12, RHOF, BCAT2, TBC1D10C, CD44, STK17A, GYG1, ARPC2, RAB27A, IQGAP1, CSTB, PLSCR1, ZFP36L2, HSD11B1L, OPTN, RNF126, STK4, LYST, TRAF5, N4BP1, DIS3L2, BIN2, TPI1, CTSA, GNLY, WBP1L, HERPUD1, PLEKHA1, TMX4, HSD17B10, PSME1, SQSTM1, SYTL3, PRMT2, TMEM223, SOCS1, PPP1R18, IRF7, PRELID1, DOCK11, CHCHD10, HMOX2, GIMAP2, LAPTM5, NCALD, NUDT22, CYLD, KIF21B, TMEM134, FOXO1, OTULIN, PSME2, SHISA5, FLI1, STXBP2, PPP1R15A, SCML4, S100A11, GLIPR2, PDK1, SLC11A2, KLRK1, MT-ATP8, PTPRE, CNN2, MX1, CD81, MBP, GSTK1, KLRD1, CDC42SE2, CASP1, YPEL3, DERL1, GCNT2, TESC, TXNIP, CD79A, PML, CTSD, EML4, HVCN1, JUNB, DOCK10, RPN2, PARP14, LSP1, CD3E, C1orf56, EMC7, XPA, MANF, CHST12, COX4I1, RBM39, ITM2B, TMEM154, STK10, TSEN54, ATM, CD69, LSM10, ZAP70, PTPRCAP, ZNF638, UBE2L6, PARP8, SFMBT2, MT-CO1, GOLGA7, P4HB, IL16, RAB4A, MACF1, TPT1, SEMA4D, MAP4K1, NRBF2, SNX6, ZFP36L1, ST6GAL1, LYAR, CD84, HSPA5, STARD3NL, GORASP2, DHRS7, PACSIN2, DNPH1, SERPINF1, LCP2, ISG20, HSPB1, PTPN12, MGST1, MT-ND2, ANXA6, TMEM238, PRDX4, MCL1, CMIP, AUP1, DOK2, KRTCAP2, SLC4A7, CD3D, LPIN1, NCOA7, FBXO25, RNF125, ZFP36, GGA1, CD247, TRAT1, FAM177A1, REL, TMED4, CMC1, MAPRE2, CFLAR, DENND2D, SEMA4A, MYO1G, RIN3, COMMD4, OAZ1, CALM1, LAX1, RASSF1, SLC25A45, RCHY1, PMVK, SNRK, TC2N, ASAP1, SMPD1, IFI35, WDR83OS, ENDOV, FGL2, ADISSP, SAT1, ITM2C
